Paper: PMC5228097
Gene lists read by software from the paper's tables and supplementary files (Rummagene). Names were converted to human gene symbols, whatever the organism studied; row order is not kept.

Column: ol-12-06-4949.nxml--Gene_name
Caption: as undergoing significantly different methylation processes in HPV positive and HPV negative HNSCC (2) (**Table I**)  Infinium HumanMethylation450 Beadchip assay data for HPV positive vs. HPV negative HNSCC samples for 11 genesC14orf162/CCDC177CDH8CRMP1ELMO1HTR1EMEI1MSX2PCDH10PCDHB11PITX2SYN2
Genes (10): CDH8, CRMP1, ELMO1, HTR1E, MEI1, MSX2, PCDH10, PCDHB11, PITX2, SYN2
